Paper: PMC7886129
Gene lists read by software from the paper's tables and supplementary files (Rummagene). Names were converted to human gene symbols, whatever the organism studied; row order is not kept.

Column: pcbi.1008685.s004.txt--gene_symbol
Caption: causal network contains 804 nodes (molecules) and 5423 interactions (Fig 2A and S1 and **S2**)  Node annotations for causal network of SARS-CoV-2-infected NHBE cell.Includes betweenness centrality measures and clusters identified by MCODE. MCODE clusters 1,3,4 and 5 correspond to the clusters in the manuscript labelled 1,2,3 and 4 respectively. Clusters 2 and 6 were excluded due to size.(TXT)  Click here for additional data file
Genes (780): AATF ABCC1 ABL1 ACTB ACTN1 ACTN4 ADAM17 ADAM9 ADCY1 ADRB2 AKAP8 AKT1 AKT1S1 AKT2 AKT3 ANAPC1 ANAPC10 ANAPC11 ANAPC2 ANAPC4 ANAPC5 ANAPC7 ANGPTL4 AP2A2 AP2M1 APC APEX1 ARF1 ARF6 ARFGEF1 ARFGEF2 ARHGAP26 ARHGAP32 ARHGAP35 ARHGAP5 ARHGDIA ARHGEF1 ARHGEF12 ARHGEF2 ARHGEF5 ARHGEF7 ARID3A ARRB1 ARRB2 ASAP2 ASS1 ATF1 ATF2 ATF3 ATF4 ATG13 ATM ATP6AP1 ATR AURKA AURKB AXIN1 AZI2 BAD BAX BBC3 BCAR1 BCL2 BCL2A1 BCL2L1 BCL3 BCL6 BDNF BID BIRC3 BIRC5 BIRC6 BLM BMP4 BRAF BRCA1 BRD4 BRIP1 BTRC CABIN1 CAMKK1 CAMKK2 CAPN1 CARM1 CASP10 CASP2 CASP3 CASP7 CASP8 CASP9 CBL CCK CCL20 CCNA2 CCND1 CCNE1 CCNE2 CCNG1 CD4 CD40 CD44 CDC16 CDC20 CDC23 CDC25C CDC26 CDC27 CDC34 CDC42 CDH1 CDK1 CDK16 CDK2 CDK4 CDK5 CDK5R1 CDK7 CDK9 CDKN1A CDKN1B CDKN1C CDKN2AIP CEBPA CEBPB CEP43 CFB CFL1 CHEK1 CHEK2 CHUK CKS1B CLK2 COL1A1 COL6A1 COPS6 CREB1 CREB3 CREB3L1 CREB3L2 CREB3L4 CREB5 CREBBP CREM CRK CRKL CRTC3 CSF1R CSF2 CSK CSNK1A1 CSNK1D CSNK1E CSNK1G2 CSNK2A1 CSNK2A2 CSNK2B CTBP1 CTDP1 CTNNA1 CTNNB1 CTNND1 CTTN CUL1 CXCL1 CXCL3 CXCL5 CXCR2 CYB5R3 CYLD CYTH1 CYTH2 CYTH3 DAB2IP DAPK1 DAPK3 DAXX DBF4B DDB1 DEK DIAPH1 DIAPH2 DKK1 DLAT DLL1 DLX3 DNMT3A DOK1 DRAM1 DUSP4 DUSP6 DVL1 DVL3 DYRK1A E2F1 E4F1 ECM1 ECSIT ECT2 EDN1 EEF2K EGFR EGR1 EIF2AK2 EIF4E EIF4EBP1 EIF4H ELAVL1 ELK1 EP300 EPHB2 EPOR ERBB2 ERBB3 ERC1 ESR1 ETS1 ETV1 ETV5 ETV6 EZR F2RL1 F3 FADD FAF1 FAS FBN1 FBXW7 FGF2 FGFR2 FGFR3 FGFR4 FHL2 FLI1 FLNA FN1 FOS FOSL1 FOXO1 FOXO3 FRAT1 FYN FZR1 GAB2 GAPDH GBF1 GDF15 GFER GLB1 GLI1 GLI3 GLIS2 GNA11 GNA12 GNA15 GNAI1 GNAI3 GNAQ GNAS GNB1 GNB2 GNB5 GNG2 GNG5 GORASP1 GPNMB GPX1 GRB10 GRB2 GRK5 GSK3A GSK3B GSS GTF2F2 GTF2H1 GTSE1 H2AZ1 HCLS1 HDAC1 HDAC2 HDAC3 HDAC4 HDAC5 HDAC7 HDAC8 HES1 HEXIM1 HIF1A HIPK2 HMGB1 HMGN1 HMOX1 HNRNPK HNRNPUL1 HRAS HSBP1 HSF1 HSP90AA1 HSPB1 HSPB6 ICAM1 IDE IER3 IFI16 IFIT3 IGF1R IGFBP2 IKBKB IKBKE IKBKG IL12A IL18 IL18R1 IL1A IL1B IL23A IL6 IL6R IL6ST ILK INSR IRAK1 IRF1 IRF3 IRF5 IRF7 IRF9 IRS1 ITCH ITGA1 ITGA10 ITGA2 ITGA3 ITGA4 ITGA5 ITGA6 ITGA7 ITGAV ITGB1 ITGB2 ITGB3 ITGB4 ITGB5 ITGB6 ITGB7 ITGB8 IVL JAG1 JAK1 JAK2 JAK3 JUN JUP KAT2B KAT5 KLF4 KLF5 KLF6 KPNB1 KRAS KTN1 LAMA1 LATS2 LEF1 LEPR LOX LPAR3 LRP1 LRP6 LRRFIP1 LYN MAML1 MAP2 MAP2K1 MAP2K3 MAP2K4 MAP2K6 MAP2K7 MAP3K1 MAP3K14 MAP3K2 MAP3K3 MAP3K5 MAP3K7 MAP4K2 MAP4K4 MAPK1 MAPK10 MAPK11 MAPK12 MAPK13 MAPK14 MAPK3 MAPK8 MAPK9 MAPKAPK5 MARK1 MARK2 MARK3 MAVS MAX MBTPS1 MDM2 MDM4 MED1 MEF2A MET MIB1 MITF MMP1 MMP13 MMP14 MMP9 MST1 MTA1 MTOR MXD1 MYC MYCBP2 MYOM2 NAB2 NCOA1 NCOA2 NCOA3 NCOA4 NCOR1 NCOR2 NDUFB9 NEDD4L NEK2 NEK6 NEK9 NFATC1 NFATC3 NFATC4 NFE2L2 NFIL3 NFKB1 NFKB2 NFKBIA NGFR NHERF1 NIN NKX3-1 NLRX1 NMI NOLC1 NOS1 NOTCH1 NOXA1 NPM1 NQO1 NR1H2 NR1H3 NR3C1 NRAS NRCAM NRG1 NRIP1 NRP1 NUAK1 NUMB NUP214 NUP62 NUP88 NUP98 OS9 PAK1 PAK4 PARP1 PDE4D PDE4DIP PDGFA PDGFB PDPK1 PDPN PEBP1 PELP1 PHGDH PIAS1 PIAS2 PIAS3 PIAS4 PIK3CA PIK3CB PIK3CD PIK3R1 PIK3R2 PIK3R3 PIM1 PIM2 PIM3 PIN1 PIP5K1C PITRM1 PKM PKN1 PKN2 PLA2G6 PLAGL1 PLAT PLAU PLAUR PLCB3 PLCB4 PLCG1 PLD1 PLD2 PLK1 PLK3 PML POFUT1 POLD3 POSTN PPARA PPARD PPARG PPARGC1A PPIP5K1 PPP1CA PPP1CB PPP1CC PPP1R13B PPP1R13L PPP2CA PPP2R5D PPP4C PPP5C PRKAA1 PRKAA2 PRKAB1 PRKACA PRKACB PRKAG2 PRKAR1A PRKAR1B PRKAR2A PRKCA PRKCD PRKCE PRKCQ PRKCZ PRKD1 PRKDC PRMT1 PRMT5 PSEN1 PSMB9 PSMD10 PSMD8 PTGES2 PTGS2 PTK2 PTK2B PTK6 PTP4A1 PTPN1 PTPN11 PTPN12 PTPN6 PTPRR PTTG1 PVR PXN RAB2A RAB8A RAC1 RAC2 RAC3 RAE1 RAF1 RALA RALBP1 RAN RAP1A RAP1B RAP1GDS1 RARA RARG RB1 RB1CC1 RBPJ RBX1 RCAN1 RCHY1 RDX REEP5 RELA RET RHOA RHOB RHOC RIGI RIPK1 RIPK2 RIPK3 RNF41 ROCK1 ROCK2 ROS1 RPA2 RPS6KA1 RPS6KA2 RPS6KA3 RPS6KA4 RPS6KA5 RPS6KB1 RRM2B RUNX1 RUNX2 RUNX3 RXRA RXRB RYK S100A4 S100A9 SAA1 SAA2 SCAP SDC1 SDC2 SDC4 SERPINA3 SERPINB1 SERPINE1 SET SFN SFRP1 SGK1 SHC1 SHC2 SHC3 SIK1 SIK2 SIRT1 SKP1 SKP2 SLC25A32 SLC30A9 SLC33A1 SMAD1 SMAD2 SMAD3 SMAD4 SMAD5 SMAD9 SMARCB1 SMARCC1 SMARCC2 SMARCE1 SMC3 SMO SMPD1 SMYD2 SNCA SNIP1 SOCS3 SOD2 SORT1 SOS1 SP1 SP100 SPHK2 SPRR1A SPRR1B SQSTM1 SRA1 SRC SREBF1 SRF SRGN SRPK2 SSRP1 STAT1 STAT3 STAT4 STAT5A STAT5B STAT6 STK11 STK24 STK4 STMN1 SUFU SUMO1 SYK TAB2 TAB3 TAF10 TBK1 TBKBP1 TBL1XR1 TBP TCF4 TCF7 TCF7L1 TCF7L2 TDG TDP2 TEAD1 TFAP2A TGFB1 TGFBR2 TGM1 THBD THRB TLE1 TLE5 TLN1 TLR2 TNC TNF TNFAIP3 TNFRSF1A TNFSF11 TNFSF14 TNK2 TOPBP1 TOR1AIP1 TP53 TP53BP1 TP53BP2 TP53RK TP63 TP73 TRADD TRAF1 TRAF2 TRAF6 TRIB3 TRIM24 TRIM28 TRIM29 TRIO TRRAP TSC22D3 TTF1 TTK TUBGCP2 TXN TYK2 TYRO3 UBE2C UBE2D1 UBE2E1 UBE2I UBE2M UBE3A UHMK1 UIMC1 ULK1 URI1 USF1 VASP VAV1 VAV2 VAV3 VDR VEGFA VHL VRK1 VWF WAS WEE1 WNT4 WRN WWTR1 XIAP YAP1 YBX1 YES1 YWHAB YWHAE YWHAG YWHAH YWHAQ YWHAZ YY1 ZFYVE9 ZNF274 ZYX
